Paper: PMC4811020
Source: Rummagene, which extracts columns of genes from supplementary tables. Genes are given as human symbols even where the study used another organism, and not in the table's order.

Column: tre-06-363-7522-s001.csv--Table_S1_Variation_identified_in_the_NDD-related_genes_investigated
Caption: investigated in the WGS data generated. Results derived from this analysis are summarized in **Supplementary Table S1**  Variation identified in the NDD-related genes investigated  Click here for additional data file
Genes (9): CACNA1B, DCTN1, EFHC1, JPH3, KIF1A, LRRK2, NRXN1, RAI1, SMPD1
